Gene lists read by software from the paper's tables and supplementary files (Rummagene). Names were converted to human gene symbols, whatever the organism studied; row order is not kept.

Genes (15): BRCA1, DSP, KCNQ1, LDLR, MYBPC3, MYH7, PALB2, PKP2, PTEN, RYR1, RYR2, SCN5A, TGFBR2, TNNT2, TTN
Column: NIHMS1795698-supplement-Supplemental_Table_1.docx-0-Gene
Caption: **Supplementary information**

Paper: PMC9022721
